Gene lists read by software from the paper's tables and supplementary files (Rummagene). Names were converted to human gene symbols, whatever the organism studied; row order is not kept.

Genes (7): ZFP36, TNFAIP3, CXCL1, B2M, CCL20, CXCL8, NFKBIA
Column: 41598_2024_64000_MOESM1_ESM.pdf-0-Target_Name

Genes (44): NR4A2, TNFAIP3, PLK3, CXCL8, MAFF, NFKBIZ, NR4A3, ELF3, MT2A, JUN, ZNF750, GPRC5A, BTG2, KLF6, BHLHE40, KRT17, CCL20, CD55, ZFP36, CCN1, BNIP5, HES1, OVOL1, CXCL1, NUAK2, DDIT4, EGR1, EGR4, ALB, MCL1, EGR2, DUSP1, MAP3K14, FOS, IER2, NR4A1, ATF3, KLF10, PHLDA1, JUNB, CXCL2, NCOA7, NFKBIA, MYC
Column: 41598_2024_64000_MOESM1_ESM.pdf-1-Unnamed_0

Paper: PMC11167050
